Gene lists read by software from the paper's tables and supplementary files (Rummagene). Names were converted to human gene symbols, whatever the organism studied; row order is not kept.

Genes (6): C4A, C7, C5, C6, C2, C3
Column: 41598_2025_Article_88353.nxml-Table_3-Task; 41598_2025_Article_88353.nxml-Table_6-Task

Genes (5): F5, F2, F3, F7, ATP5PF
Column: 41598_2025_Article_88353.nxml-Table_5-Task; 41598_2025_Article_88353.nxml-Table_8-Task

Paper: PMC11953271
